Paper: PMC10015012
Gene lists read by software from the paper's tables and supplementary files (Rummagene). Names were converted to human gene symbols, whatever the organism studied; row order is not kept.

Column: 41467_2023_36997_MOESM4_ESM.xlsx-Data_7-Unnamed_10
Caption: Our primary multi-ancestry GWAS meta-analysis for spQRSTa had a total sample size of **1**  Supplementary Data 1-19
Genes (10): ADPRHL1, KANSL1, LRRC37A2, MAPT, NACA, ALDH1A2, RYR2, TTN, STH, SPPL2C

Column: 41467_2023_36997_MOESM4_ESM.xlsx-Data_8-Unnamed_10
Caption: Our primary multi-ancestry GWAS meta-analysis for spQRSTa had a total sample size of **1**  Supplementary Data 1-19
Genes (29): ERC2, ANGPT1, ZFPM1, ERBB4, ARL17B, RBM20, PITX2, TTN, LRRC37A, LRMDA, LRRC37A2, NSF, CDH13, ADPRHL1, WT1, TNNT2, SIPA1L1, MAPT, PPP1R3B, NACA, SPPL2C, ALDH1A2, SPTBN1, SLC35F1, RYR2, FARP1, KANSL1, CRHR1, CWC27

Column: 41467_2023_36997_MOESM4_ESM.xlsx-Data_9-Unnamed_7
Caption: Our primary multi-ancestry GWAS meta-analysis for spQRSTa had a total sample size of **1**  Supplementary Data 1-19
Genes (11): CDH13, BLOC1S1, CASQ2, C1QTNF4, PKDCC, LRRC37A2, MTSS1, NUP160, GNAZ, BACH1, SMARCB1

Column: 41467_2023_36997_MOESM4_ESM.xlsx-Data_10-Unnamed_2
Caption: Our primary multi-ancestry GWAS meta-analysis for spQRSTa had a total sample size of **1**  Supplementary Data 1-19
Genes (31): NDRG4, EML6, CASQ2, SLC68A1, PSMC3, CHPF, TMEM198, C1QTNF4, EHBP1L1, KCND3, SPEG, MTSS1, PKDCC, NACA, MAPT, WT1, CEP85L, VPREB3, KLHL30, PLEC, WNT3, SIPA1L1, ACP2, ARHGAP27, MADD, DES, CCNL1, SMARCB1, RBM20, MMP11, FAM180B

Column: 41467_2023_36997_MOESM4_ESM.xlsx-Data_11a-Unnamed_6
Caption: Our primary multi-ancestry GWAS meta-analysis for spQRSTa had a total sample size of **1**  Supplementary Data 1-19
Genes (11): MYO1A, SNRNP48, NFIA, BACH1, STH, RGS6, PDCD4, ADAMTS6, SPPL2C, BCR, CYP4B1

Column: 41467_2023_36997_MOESM4_ESM.xlsx-Data_11b-Unnamed_6
Caption: Our primary multi-ancestry GWAS meta-analysis for spQRSTa had a total sample size of **1**  Supplementary Data 1-19
Genes (8): GPR132, SPPL2C, MN1, MAPT, KCNRG, GATA6, STK24, KANSL1

Column: 41467_2023_36997_MOESM4_ESM.xlsx-Data_14-Unnamed_3
Caption: Our primary multi-ancestry GWAS meta-analysis for spQRSTa had a total sample size of **1**  Supplementary Data 1-19
Genes (56): CASQ2, MTSS1, MYBPC3, NFIA, ALDH1A2, RBFOX1, KCNAB1, WNT2, VGLL2, NACA, LRMDA, IRF2BPL, ZFPM1, TTN, CAMK2D, FARP1, ADPRHL1, CENPA, SPTBN1, MACF1, TNNT2, ADAMTS6, GAS7, PITX2, PREP, LMF1, SCN5A, TAOK2, BACH1, CDKN1A, SPEG, SOX5, TBX3, SGCG, AHNAK2, GATA6, SH3GL2, MYO18B, PPP1R3B, ERBB4, ANGPT1, WT1, CDH13, BMP2, KCNRG, MN1, NDRG4, HAND1, ID2, RBM20, RGS6, DSP, LRIG1, ERC2, PLN, PKDCC

Column: 41467_2023_36997_MOESM4_ESM.xlsx-Data_14-Unnamed_5
Caption: Our primary multi-ancestry GWAS meta-analysis for spQRSTa had a total sample size of **1**  Supplementary Data 1-19
Genes (52): SH3GL2, GINS3, SCN5A, NFIA, CWC27, ERBB4, ERC2, SLC35F1, BMP8A, ADPRHL1, KANSL1, PPP1R3B, MN1, LRMDA, FERMT1, RYR2, SLC25A26, VGLL2, ATPAF1, DKK1, CDH13, ZFPM1, HAND1, CDCA4, ANGPT1, DSP, CTAGE1, KCTD13, CDKN1A, FARP1, NACA, SPTBN1, SMARCB1, BACH1, GAS7, TNNT2, RBM20, TTN, IRF2BPL, MTCH2, PITX2, ALDH1A2, CASQ2, WNT2, DPYSL5, CAMK2D, RBFOX1, LMF1, SOX5, PREP, TBX3, MYH7

Column: 41467_2023_36997_MOESM4_ESM.xlsx-Data_14-Unnamed_6
Caption: Our primary multi-ancestry GWAS meta-analysis for spQRSTa had a total sample size of **1**  Supplementary Data 1-19
Genes (13): MYO18B, ST7, LRIG1, ZNF469, ASB3, WT1, DES, CCDC141, NDRG4, CENPA, SOX8, EFCAB14, ID2

Column: 41467_2023_36997_MOESM4_ESM.xlsx-Data_14-Unnamed_11
Caption: Our primary multi-ancestry GWAS meta-analysis for spQRSTa had a total sample size of **1**  Supplementary Data 1-19
Genes (34): PCNX1, MN1, LRIG1, DSP, ADPRHL1, CDH13, TBX3, NFIA, ERBB4, PITX2, RBM20, RBFOX1, PLN, ZFPM1, MMP15, CDKN1A, RBMS2, PKDCC, BMP2, SGCG, CASQ2, ALDH1A2, TAOK2, PPP1R3B, GATA6, WNT2, VGLL2, MAP3K7CL, IRF2BPL, AHNAK2, SPTBN1, ID2, KANSL1, HAND1

Column: 41467_2023_36997_MOESM4_ESM.xlsx-Data_14-Unnamed_12
Caption: Our primary multi-ancestry GWAS meta-analysis for spQRSTa had a total sample size of **1**  Supplementary Data 1-19
Genes (15): SCN5A, SGCG, NDRG4, DES, PLN, CHCHD10, TNNT2, ATPAF1, ADPRHL1, HAND1, RBFOX1, RBM20, CASQ2, MAPT, POPDC3

Column: 41467_2023_36997_MOESM4_ESM.xlsx-Data_15-Unnamed_2
Caption: Our primary multi-ancestry GWAS meta-analysis for spQRSTa had a total sample size of **1**  Supplementary Data 1-19
Genes (58): TNNT2, CDH13, RBM20, RGS6, AHNAK2, DKK1, MYO18B, LRIG1, KCNRG, SPTBN1, ANGPT1, MTSS1, NDRG4, SOX5, SPEG, TBX3, BMP2, PPP1R3B, BACH1, ALDH1A2, PKDCC, PREP, CAMK2D, FARP1, KCNAB1, CASQ2, LRMDA, TAOK2, PLN, KANSL1, SCN5A, ADPRHL1, DSP, MN1, IRF2BPL, NACA, NFIA, GAS7, ADAMTS6, RBFOX1, PITX2, CDKN1A, GATA6, HAND1, ERC2, MACF1, WNT2, MYBPC3, CENPA, WT1, ERBB4, VGLL2, SH3GL2, TTN, LMF1, ZFPM1, SGCG, ID2
